Paper: PMC10973408
Source: Rummagene, which extracts columns of genes from supplementary tables. Genes are given as human symbols even where the study used another organism, and not in the table's order.

Column: 41467_2024_46961_MOESM1_ESM.pdf-13-Unnamed_1
Genes (18): ICOS, CLEC4C, CD19, FUT4, CD38, IL7R, CD8A, CD226, NCAM1, CCR7, CD14, CTLA4, CD33, CD274, NT5E, NCR3, KLRK1, CD4
